Paper: PMC4834924
Source: Rummagene, which extracts columns of genes from supplementary tables. Genes are given as human symbols even where the study used another organism, and not in the table's order.

Column: nihms706352.nxml--Gene
Caption: high-priority candidate genes: DLG1 (MIM601014), EDA2R (MIM300276), KIF12 (MIM611278), PCDH9 (MIM605514), and TRAF7 (MIM606692) (**Table 3**)  Identified candidate genes for CAKUT by using an in silico systematic approachDLG1EDA2RKIF12PCDH9TRAF7
Genes (5): DLG1, KIF12, PCDH9, TRAF7, EDA2R
